Source: Rummagene, which extracts columns of genes from supplementary tables. Genes are given as human symbols even where the study used another organism, and not in the table's order.

Genes (89): TMEM132C F2 SCRG1 SLC5A12 HMGCS2 HTR2A FGG STMN2 LGALS2 A2M SPARCL1 FGA SLC7A4 CILP SAA2 MMRN1 ALDOB ZIM2 KRT6A PHACTR3 ASGR2 APOC3 CLRN3 SOAT2 PDZRN4 APOM DCN UGT2B11 PROK1 TYRP1 MLC1 APOA2 CCL18 SLC39A5 SAA1 PHGR1 MAP6 SLC17A4 SERPINE3 EFCC1 DMRTC1 SERPIND1 LY6H KRT24 MTTP COL8A2 RBP4 HOXA3 C8B FABP1 DDC HPCAL4 EGFL6 BTBD17 NR2F1 APOB PLA2G5 APOH CHRNA4 APC2 AQP1 ZG16 PLG RANBP3L MGP COL15A1 AFP FGB GPM6A SPINK1 ALB SERPINA1 HGD SLPI RSPO1 APOA4 SLC3A1 TF SST UGT2B7 IGFL2 FGL1 SMLR1 AHSG TRIL ONECUT2 ARG1 ALDH1A1 AGR2
Column: pone.0162693.s001.xlsx-Sheet1-Unnamed_1
Caption: genes for which at least five of the six cell lines returned positive scores (**S1 Table**)  Sorted gene list for Fig 3D.(XLSX)  Click here for additional data file

Paper: PMC5025197
